Gene lists read by software from the paper's tables and supplementary files (Rummagene). Names were converted to human gene symbols, whatever the organism studied; row order is not kept.

Genes (21): SH3GL2, LRP2, TCF4, CCDC174, KIRREL3, CABCOCO1, GRIK4, SDK1, MYL1, SIDT1, C10orf90, RASGEF1B, ZC3H13, MAPK10, GAB4, GRIP1, HAO1, PGBD5, UCHL3, PTPRD, MTRES1
Column: pone.0108384.s002.docx-1-Gene
Caption: wide significance of <1×10−5 and are suggestive of a possible association (Table S2 in **File S1**)  Supplementary tables. Table S1 in File S1 shows the results of a Tukey honest significant difference test of mean EBV copy number between populations. Table S2 in File S1 summarises the results of the EBV copy number GWAS, including all SNPs associated with EBV copy number with P<5×10−5. Table S3 in File S1 shows changes in gene expression (microarray) correlated with EBV copy number with suggestive P values (P >5×10−3).(DOCX)  Click here for additional data file

Genes (74): CTSS, H2AC13, NHLH1, FXR1, NFIL3, RETSAT, CD244, ATP4B, FGF8, AGL, GBP4, TMEM71, IFNA2, GLDC, EIF4E3, NAALAD2, MATCAP2, FBXO43, PELI2, ISLR2, TAGLN3, TMEM37, TSC22D1, MS4A6E, ACHE, ATP11A, ATP5IF1, HHIP, PILRA, HEY1, ITK, SORT1, EMP1, PAX4, TMPRSS3, MARCKS, SUSD3, SERPINA3, BAG5, RBP1, DTNA, DNTT, UPF2, FAM89A, SFN, NFIA, CHN1, TFCP2L1, PIGW, ZNF467, TNFAIP6, MSX1, GUCY1A1, MARVELD3, CALCRL, RECQL5, CNTNAP5, LILRA2, GFPT2, ELOVL7, CXCL16, UST, PPIL6, TTC21A, FTCD, DLL1, F13A1, RHOB, CD55, PAIP2, PLAAT4, GUCY1B1, ADARB2, SATB1
Column: pone.0108384.s002.docx-2-Gene

Paper: PMC4188571
